Paper: PMC10110862
Source: Rummagene, which extracts columns of genes from supplementary tables. Genes are given as human symbols even where the study used another organism, and not in the table's order.

Column: Table1.DOCX-0-Gen_Symbol
Caption: Click here for additional data file
Genes (6): AREG, CCR2, TNFAIP6, PTX3, HAS2, CCL2
